Paper: PMC4657953
Gene lists read by software from the paper's tables and supplementary files (Rummagene). Names were converted to human gene symbols, whatever the organism studied; row order is not kept.

Column: NIHMS517484-supplement-2.xlsx-Sheet1-Supplementary_Data_1_Differentially_expressed_genes_based_on_a_pairwise_comparison
Caption: higher or equal than 2 or smaller or equal than −2 are listed in **Supplementary Data 1**
Genes (901): SPMAP2 GALNT3 TASOR IL17D ALG12 PSMB1 VCF2 CIAO1 DSTYK RETREG2 TUBA1B SUV39H2 NEXN ISYNA1 SASH3 RAB40B ANTXR1 SLC16A12 DCAF4L1 RPLP1 SELENOH PLK1 SIX4 ZDHHC8 SLC15A2 TRIM44 ARL16 ATP5F1A RET SFTA2 ZNF821 RACK1 SSBP1 TPT1 IL10 ZNF700 ATP5F1B EIF2A EMSY SDHAF4 ZNF512B ACVR2A APEX1 TNFSF15 SRSF2 TMEM184C SNTA1 SAMD11 AKR1D1 RPL38 LTN1 CNNM1 BLOC1S6 SNURF CYP2D7 ZNF577 MPHOSPH8 LEP ELOA TMEM145 TRIM56 SLCO4A1 PLCH2 C1QBP SULT1A3 TMSB10 NSD1 CFAP418 ZNF573 LIN52 RPS16 RASSF2 NBPF14 CTSF ALPP SCNN1D PTK6 TMEM64 DENND4C ARHGAP33 GNAT1 KIF3B NCOA4 TMEM187 TUBA1C EIF3H BRF2 HNRNPA2B1 SWSAP1 RPS27A SMPD4 RNF128 TIMM22 MINDY1 LGALS9B COX17 AUH BMP8B DDX19A PRPF18 H2AZ1 APCS NOD1 ACOT11 RPL12 LDHA PSMB10 TRAIP LSAMP RTF1 FYCO1 TRAF3 SRP14 CFAP74 ACTG1 TPM3 H4C14 SLITRK4 MCM7 SYNJ2BP ARK2C NELFB SAE1 TEAD2 SPC24 BTF3 ANKRD13C PRR18 NDUFA1 FASN AIRE ZNF773 LOXL3 ACTB XPO7 TXNL4A PI15 CRYBB2 SLC35E1 CYB561 RPS3 ZNF641 ZDHHC14 DENND1B ERVFRD-1 STAR EIF3G MTRF1L PSMD11 ACTR8 OTP MCMDC2 SLC19A2 DHX35 PARK7 WWC3 FDFT1 ALDOC HAUS2 LCP2 ACSM5 SLC4A8 RHBDD1 NOTCH1 RBX1 ALPG RNASE10 SLC30A7 ATXN2 ADAM33 CTSG TIMM10B ZNF160 PLEKHM1 NLRP8 ELAVL1 ARRDC3 ARID4B PRDX5 LRP6 SYCP2L PLA2G4C LUZP2 OGFOD2 YTHDF3 ADCK5 GNB4 MNMIP1 RASAL1 GSDMB SLC75A1 ACTN2 LY96 RAD51 MARCKSL1 GPR153 ZFAND1 FXYD1 GP1BA SLC7A7 SCD ZNF614 TALDO1 C8orf34 PRICKLE4 HSPA8 NFYB MAP1A TMEM17 LMBR1L YPEL1 ZFPL1 RCSD1 EEF1A1 GADD45A RNASEH2C ANKRD44 RBM19 TLCD3A SMYD5 KCNH6 HPS1 KLF15 ARHGEF19 DUSP19 POLR2K DERPC CLTA SNX19 ZMAT3 PILRA CLIC1 TREML2 MAGT1 LYG1 SH3YL1 RPS25 OAT ZNF549 C1orf54 BLVRB RCC2 CAMKK1 STOML2 ZNF600 FAM89B HIPK2 CARD8 PTRH1 SLAMF6 EXO5 YBX3 RPS6KL1 OAZ1 LCP1 VPS33A CD81 GPATCH1 TMEM94 NRIP3 ZNF692 CAPG STK26 KRTAP19-6 VMP1 RIPK4 PSORS1C1 XBP1 DDX27 RAB43 ANKRD39 PTGR2 PGGT1B AGO1 MX1 ZNF75A PLIN5 FCRLB ZNF225 RFESD IQCK MED13L MCM9 GNA11 ARHGDIB HLA-A EIF3K COX5A EZH1 PRICKLE2 COX19 LRP3 C3orf62 ABHD6 TKT ITLN1 SHROOM4 SSU72 KCTD15 FBLN5 DYNC1LI1 SC5D INSM1 FAM162A ERAP2 CDHR2 MPO STRN3 ADORA2A CCDC102A RAX2 FMNL1 CLC ERCC4 TRIM45 KCNG2 PDE7A PCDHB9 GDPD1 MMP15 TRIM13 HOXD3 FCF1 CA6 YIPF1 GPR119 GCLM SMN1 ZKSCAN2 KAT5 DZANK1 EIF5B FRA10AC1 SLC45A4 PTGS2 PNPT1 DCLRE1C GORAB PHGDH MEF2B HINT1 MBD4 CHRNA6 GTF2IRD1 ZNF264 EIF4A1 PI4K2A NAPEPLD DUSP2 HS6ST1 PHF10 SLC44A4 ROPN1L CIC GGTLC1 CHRNA5 BCAP31 RPS5 CEP19 POLR1B FRY XTBD1 HMBOX1 LHFPL3 CDC37 RPS17 SSR3 MIF LPAR4 LRIG2 SNX20 KIF1B CYP11A1 DNA2 VDAC3 RSPO2 DOCK10 PRXL2A STRIP2 CALN1 ANKDD1A TRIM7 OFD1 TMEM267 CDK11A PSMB3 OR52N2 SURF2 CLCN7 SIPA1L3 FAM219A CCDC174 POLE3 ITGB2 CTSD COX8A RPS21 H4C3 NFATC3 SREBF2 PCDHA11 ZSCAN32 TDRD1 ZC3H6 ENPP1 ENTPD4 MICALL2 NRIP1 PDCD4 NUCLEOLIN KLHDC8B ATP1B3 CCDC197 SKA2 TPRA1 FOSB FSD1L PATE2 FARP2 PCBP2 NUCB1 CARMIL3 IGFBP6 MYO9A ATG5 SLC9A4 RNASET2 RELB TNFRSF10C DTWD2 GALM ZNF740 EDDM3A TOX2 SEMA3E TMTC3 ASPHD2 ATP6V1E1 SLFN13 CLTC UTRN TESC ZNF432 MYO3B TIGD6 MALSU1 TMEM156 DACT3 GAS2L3 MAP3K14 KCNH8 IRX3 VCY NELFE TNFRSF13C PTPN23 LCOR TTC16 PRR15L UBXN2A MDH1 SYAP1 TGFBR3 IMPDH2 RPL27A BIRC3 TTYH2 CCDC28B CALCOCO2 IMPG2 TMEM222 PTCHD4 DAAM1 SH3GL1 UBE2F NFKBIE FBN2 RPS12 HYPK TRIP6 ART4 SF3A2 TAPT1 PPM1K RPS14 USP15 PRDX1 LMOD3 OR51T1 RPN1 ZNF493 NDUFS5 P2RX7 FAM114A2 CEP57 LRP5 HAUS3 ALMS1 MGME1 METTL21A PINX1 LSM7 CALHM6 RGMA RNF112 DVL2 H3C11 PDSS2 ADAM17 NMNAT3 OXCT2 PVR GNGT2 INPP4B ZFHX3 ZNF417 HEMK2 HNRNPU NCAN ADAT1 ZNF26 INIP ANP32B ZCCHC24 CD82 C1orf116 RPL22 DCAF1 RSPH3 ABHD18 KLHL27 ZNF564 ZNF223 DIS3L2 GFOD1 ZFYVE16 PAIP1 KLHL28 UBE2Q2 FRRS1 RBKS TBC1D16 ZNF394 USH1G FAAP24 N4BP2 RAB5IF PRPF39 RPL18 ZNF69 SMIM14 DDX51 TMEM116 AARS1 DAPP1 MISP CMKLR2 IRF3 PITPNB COG8 ZSWIM8 ZNF669 ZNF526 DUSP18 UQCR10 IL18 NCDN EIF2AK4 TRIB2 TCAF1 HSCB CCR1 RPS11 LDAF1 DGUOK BOK DMC1 ZBTB24 PSME1 LPP RRAGC ALDOA HIVEP2 COX5B MBTD1 RPL3 COX18 NFKBID MARCKS KCNH4 PABPC4 SYNJ2 TPP2 NKAIN3 SSTR2 MTCH2 VOPP1 PPA1 CEP57L1 ZNF682 CDK5RAP3 ZNF500 TMOD4 RHBDL2 RDH11 NEIL1 KIF6 EFNB2 CXCR2 CARD11 PHF7 NAT14 TBC1D3G PRAME SHCBP1 ADAMTS17 ATF7IP2 IQGAP3 ASCL2 OSCAR ZNF57 HIGD2A SLX4IP CARTPT CREB1 NGF LMNB2 ZNF786 ZNF652 CTSO MAT2A HOXB6 TAF1L AQP9 BAGE5 FMC1 TUBB CNNM4 NMNAT1 RPS10 TMED3 RAPGEFL1 SLC25A39 PREPL PSAP SKIC8 FTL RHOBTB2 ZNF823 LHFPL2 NEDD8 BAGE GRIPAP1 TRIAP1 CCL3 PRTN3 PYCARD CTSB MMP2 PDLIM5 BRICD5 TREX1 PDK1 CCDC120 DPP9 ATP1B2 GATD3 SRSF5 MDH2 NUBPL ALDOB CES2 ANXA2R TGS1 DHX34 AK1 COA8 SNAP25 KIAA0408 ZYG11B ROM1 NEU3 UNC5C HACD4 PCYOX1 PLA2G4A TMEM177 CLNS1A CPNE2 CDADC1 LNPEP RBM44 HMGB2 PDRG1 TRIM25 UQCRQ TSTD2 IGHMBP2 CCBE1 MPND DENND11 ANKRD33 STX1A ZNF763 GPATCH11 PHAF1 XRCC2 ZBBX ZNF706 ACMSD ZNF430 CD68 CTRC CNGB1 RPS13 C21orf91 DCUN1D3 ARHGAP10 RPL13A ZBP1 TP53INP2 ANKRD34A HNRNPAB RPL18A THOC7 SNX2 FMO4 POGZ PANK3 ZFP64 RPL27 CYP27A1 SALL3 MRPL57 PPP2R5B EID2B KLHL8 PRRG4 RGL4 PCMTD1 ACTRT1 EEF2 KGD4 IL23R RARS2 CCT7 ATP5PD UTP23 ELANE ZNF484 MRPL37 PGLYRP4 ZNF324 FJX1 ETV3 ELMOD3 DCBLD1 TUBA1A SPCS1 FZD7 RNFT1 HBP1 PSD4 C19orf25 TMEM258 E2F6 DDX39A PHC1 LGALS3 SPTLC2 PAQR8 STOX2 INPP5F NDFIP2 CLDN9 RGCC PSMB7 GFRA2 PHAX NCEH1 PIGX ZNF565 RPLP2 NOL10 AACS GSKIP LARS1 HSF2BP FAM171A1 REPS1 LRRFIP1 RAB3IP BRD4 RBM12B MCM6 SLC6A13 ANKRD6 DHX15 DCAF5 TBC1D32 TRIML1 IMP4 RPS2 GSDMA RPL10A ERBB4 GSPT1 SKI PLA2G2D RPL35A KRTCAP2 RPL19 SLIRP KLHL35 C15orf40 NDUFB3 SCML2 BEGAIN DIPK1A GPC6 TUBB3 SYT11 JAML LUC7L2 ZNF563 SRP9 MMAB METTL4 SNRPF PITPNM2 HSP90AB1 CHST12 POLR2G MRPL21 IDH3B VAMP8 ABHD8 FKBP14 MRPS21 LNX2 CS SLC5A8 ENO1 MIS12 CCDC17 TMPRSS15 WNK1 FOXD4 RPL7L1 CCNT1 TPI1 ZSWIM4 PTBP1 TRIM67 H3C4 DOP1B NEK8 PIP4K2A CD14 BLZF1 SZT2 EDF1 NDUFAF7 CD70 FAU CTDSPL WIPF2 EIF4G2 MEMO1 ACTR2 EEF1G TICAM2 SLC67A1 CACFD1 GPX4 MCFD2 CHST14 ADCY2 SEC61G SNAPC1 PDP2 MFSD11 VIPR1 ADAT2 ZNF177 TMT1A MCM8 PFN1 CHML HSD11B1L SLC25A5 DENR BBS1 UBQLN3 ITPKB FCAR EBNA1BP2 SMG8 USP49 RPL4 PARP11

Column: NIHMS517484-supplement-2.xlsx-Sheet1-Unnamed_1
Caption: higher or equal than 2 or smaller or equal than −2 are listed in **Supplementary Data 1**
Genes (21): CD86 CXCL8 NOTCH1 CCL5 CD14 AQP9 ALOX5AP LGALS3 CCL3 GLIPR2 MPO PTGS2 JAML PRTN3 CCL3L3 SLC7A7 S100A9 CTSB ANKRD33 FOSB CCL2

Column: NIHMS517484-supplement-2.xlsx-Sheet1-Unnamed_2
Caption: higher or equal than 2 or smaller or equal than −2 are listed in **Supplementary Data 1**
Genes (8): PHGDH MT2A FOSB S100A9 CCL2 CD14 CCL3L3 CXCL8
